Paper: PMC7874526
Gene lists read by software from the paper's tables and supplementary files (Rummagene). Names were converted to human gene symbols, whatever the organism studied; row order is not kept.

Column: fvets-08-623899.nxml--Gene
Caption: transcription kit (Takara Bio, Shiga, Japan). The primers were synthesized by Invitrogen (Shanghai, China) (**Table 2**)  Specific primers used for real-time quantitative PCRTLR2TLR4TLR9IL-1βIL-6TNF-αZO-1Claudin-1OccludinGAPDH
Genes (6): TLR2, IL6, GAPDH, TJP1, TLR9, TLR4
